Paper: PMC10796027
Source: Rummagene, which extracts columns of genes from supplementary tables. Genes are given as human symbols even where the study used another organism, and not in the table's order.

Column: pone.0293157.s001.docx-3-Unnamed_0
Genes (5): APP, NANOGP8, SCN10A, SCN11A, SCN8A

Column: pone.0293157.s001.docx-4-Unnamed_0
Genes (5): FBN2, MYH3, MYH8, PIEZO2, TPM2

Column: pone.0293157.s001.docx-5-Unnamed_0
Genes (11): APP, FBN2, MYH3, MYH8, NANOGP8, PCSK5, PIEZO2, SCN10A, SCN11A, SCN8A, TPM2
